Gene lists read by software from the paper's tables and supplementary files (Rummagene). Names were converted to human gene symbols, whatever the organism studied; row order is not kept.

Genes (10): COL1A1 COL5A1 COL7A1 ELN FBN1 FLG GAPDH IL6 IVL OCLN
Column: ijms-27-00220.nxml-Table_4-Gene_Name

Paper: PMC12785872
